Paper: PMC8572220
Gene lists read by software from the paper's tables and supplementary files (Rummagene). Names were converted to human gene symbols, whatever the organism studied; row order is not kept.

Column: 40618_2021_1596_MOESM1_ESM.docx-4-
Caption: Supplementary file1 (DOCX 698 KB)
Genes (16): CFB, C5, C1QA, CFHR2, C3, C2, C8A, C4A, CD55, C6, C9, CFHR1, C4B, CD59, C7, C1S
